Source: Rummagene, which extracts columns of genes from supplementary tables. Genes are given as human symbols even where the study used another organism, and not in the table's order.

Genes (7): FLT4, FGFR3, KDR, PDGFRB, FGFR1, FGFR2, FLT1
Column: jcmm0016-2838.nxml--Kinase
Caption: As shown in the attached Table **1**  In vitro drug IC50s on different kinases reported by the two papersVEGFR1VEGFR2VEGFR3FGFR1FGFR2FGFR3PDGFR

Paper: PMC4118251
